Source: Rummagene, which extracts columns of genes from supplementary tables. Genes are given as human symbols even where the study used another organism, and not in the table's order.

Genes (9): RPS29 RPS21 RPS25 RPS28 FAU RPS26 RPS23 RPS27 RPS24
Column: Beilstein_J_Org_Chem-21-1730-s001.pdf-0-S20

Paper: PMC12415918
